Paper: PMC7810383 (part 10 of 10)
Gene lists read by software from the paper's tables and supplementary files (Rummagene). Names were converted to human gene symbols, whatever the organism studied; row order is not kept.

Column: abc8590_Table_S7.xlsx-PIGS-Unnamed_1
Caption: Table S7
Genes (1073): AATF, ABCD3, ABCF1, ABCF2, ABCG2, ABLIM1, ACACA, ACACB, ACIN1, ACTB, ACTG1, ACTL6A, ACTN1, ACTN4, ACTR2, ACTR3, ADAR, ADARB2, AGO2, AGO3, AGPAT2, AHCTF1, AHNAK, AIFM1, AIMP2, AKAP8, AKAP8L, ALDOA, ALG1, ALYREF, ANKHD1, ANKRD17, ANTXR1, ANXA1, AP2A1, AP2B1, AP2M1, AP2S1, APOBEC3C, ARCN1, ARL1, ARPC1B, ARPC2, ARPC3, ARPC5L, ASCC2, ASCC3, ASPH, ATAD1, ATAD3A, ATP2A2, ATP5F1A, ATP5F1B, ATP5F1C, ATP5MK, ATP5PD, ATP5PO, ATP6V0A1, ATP6V0D1, ATP6V1A, ATXN10, ATXN2, ATXN2L, AUP1, B4GALT1, BAG1, BAG2, BAG3, BANF1, BASP1, BAZ1B, BAZ2A, BBX, BCAS2, BCCIP, BCLAF1, BMP2K, BOP1, BRIX1, BSG, BST2, BTF3, BYSL, BZW1, C11orf98, C19orf47, C1QBP, C4BPA, CALU, CAND1, CANX, CAPRIN1, CAPZA1, CAPZA2, CAPZB, CARD19, CAV1, CAV2, CAVIN1, CAVIN3, CBX3, CBX5, CBX8, CCDC124, CCDC127, CCDC137, CCDC47, CCDC59, CCDC86, CCDC91, CCNT1, CCT2, CCT3, CCT4, CCT5, CCT6A, CCT7, CCT8, CD109, CD44, CD55, CD58, CD59, CDC42EP1, CDC5L, CDC73, CDK9, CDKAL1, CDKN2A, CEBPZ, CENPV, CEPT1, CERS2, CFL1, CFL2, CGAS, CHCHD3, CHCHD6, CHD1, CHD3, CHERP, CHLSN, CHTOP, CIP2A, CISD1, CISD2, CIZ1, CKAP4, CLINT1, CLK3, CLPTM1L, CLTA, CLTB, CLTC, CMAS, CNN2, COIL, COPA, COPB1, COPB2, COPE, CORO1C, COX15, COX20, COX4I1, COX5A, COX6B1, CPEB4, CPM, CPS1, CPT1A, CRKL, CRTC3, CSE1L, CSTA, CSTB, CTAG2, CTCF, CTR9, CTSA, CTSB, CTTN, CYB5R3, CYC1, DAB2, DAD1, DBN1, DCD, DDB1, DDOST, DDX1, DDX17, DDX18, DDX20, DDX21, DDX23, DDX24, DDX27, DDX28, DDX31, DDX46, DDX5, DDX50, DDX54, DDX55, DDX56, DDX6, DECR1, DERL1, DHCR24, DHCR7, DHRS7B, DHX15, DHX29, DHX30, DHX57, DHX9, DIAPH1, DIMT1, DKC1, DLST, DNAJA1, DNAJA2, DNAJA3, DNAJB12, DNAJB6, DNAJC10, DNASE1L1, DPM1, DRAM2, DROSHA, DSC1, DSG1, DSG2, DSP, DST, DSTN, DUSP12, DYNC1H1, EBNA1BP2, EBP, EDF1, EED, EEF1D, EEF1G, EEF2, EFTUD2, EIF3A, EIF3B, EIF3D, EIF3E, EIF3F, EIF3G, EIF3H, EIF3I, EIF3J, EIF3K, EIF3L, EIF3M, EIF4A1, EIF4A3, EIF4E, EIF4E2, EIF4ENIF1, EIF4G1, EIF4G2, EIF6, ELAVL1, ELOB, ELOC, ELOVL1, ELOVL5, EMD, ENDOD1, ENO1, EPPK1, EPRS1, ERBIN, ERGIC1, ERH, ERLIN1, ERLIN2, ESYT2, EWSR1, EXOSC3, EXTL2, FAM120A, FANCI, FAR1, FARSA, FASN, FAU, FBL, FCF1, FHL2, FHL3, FLII, FLNA, FLNB, FLOT1, FLOT2, FMR1, FNDC3A, FOCAD, FOLR1, FTSJ3, FUS, FXR1, FXR2, FYN, G3BP1, G3BP2, GALNT2, GAN, GANAB, GAPDH, GAR1, GART, GCN1, GEMIN4, GGCX, GIGYF2, GLB1, GLE1, GLYR1, GNAI1, GNAI2, GNAI3, GNAS, GNB1, GNB2, GNB4, GNG12, GNL2, GNL3, GPATCH4, GPRC5A, GSPT1, GTF2I, GTF3C5, GTPBP4, H1-10, H1-2, H1-5, H2AC21, H3-7, H3C1, H3C15, H4C1, HACD2, HACD3, HADHA, HAX1, HCK, HDAC2, HDLBP, HEATR1, HELZ, HERC5, HLTF, HM13, HNRNPA0, HNRNPA2B1, HNRNPA3, HNRNPAB, HNRNPC, HNRNPD, HNRNPDL, HNRNPF, HNRNPH1, HNRNPH2, HNRNPH3, HNRNPK, HNRNPL, HNRNPM, HNRNPR, HNRNPU, HNRNPUL1, HP1BP3, HS2ST1, HSD17B10, HSP90AA1, HSP90AB1, HSP90B1, HSPA5, HSPA8, HSPA9, HSPB1, HSPB8, HSPD1, IARS1, ICAM1, IFRD1, IFRD2, IGF2BP1, IGF2BP3, IGHMBP2, IK, ILF2, ILF3, IMMT, IMP3, IMPDH2, INF2, INTS7, IPO5, IQGAP1, ISOC2, ITPR1, ITPR3, ITPRID2, JUP, KANK2, KGD4, KHDRBS1, KIAA1671, KIDINS220, KNOP1, KPNA2, KPNA3, KPNB1, KPRP, KRI1, KRR1, KRT18, KRT2, LACTB, LAMTOR1, LAMTOR3, LARP1, LARP4, LARP4B, LARP7, LARS1, LAS1L, LDHA, LDHB, LEO1, LGALS1, LGALS3BP, LIMA1, LIMCH1, LLPH, LMAN1, LMNA, LMNB1, LMO7, LPCAT1, LPGAT1, LRPPRC, LRRC59, LRRFIP1, LRRFIP2, LSG1, LSM12, LSM14A, LTV1, LUC7L, LUC7L2, LUC7L3, LUZP1, LY6K, LYAR, LYN, MACROH2A1, MAD2L1BP, MAGEA1, MAGOHB, MAGT1, MAP7, MAP7D1, MAP7D3, MARCKS, MATR3, MBOAT7, MCCC1, MCCC2, MEPCE, MGST3, MICA, MICAL3, MIF, MISP, MKI67, MLEC, MLF2, MMS19, MON2, MOV10, MPDU1, MPHOSPH10, MPRIP, MRPL11, MRPL47, MRPS22, MRPS25, MRPS34, MRTO4, MSH2, MSH6, MSI2, MSLN, MSN, MT-CO2, MTDH, MTFR1, MTREX, MTX2, MVP, MYADM, MYBBP1A, MYH10, MYH14, MYH9, MYL12B, MYL6, MYL6B, MYO18A, MYO19, MYO1B, MYO1C, MYO1E, MYO5A, MYO5B, MYO5C, MYO6, MYPN, NACA, NAP1L1, NAP1L4, NAT10, NCBP1, NCBP2AS2, NCBP3, NCOA5, NDUFA8, NDUFA9, NEGR1, NES, NEXN, NHP2, NIFK, NIP7, NKRF, NMD3, NMNAT1, NOB1, NOC2L, NOC3L, NOL12, NOL6, NOL9, NOLC1, NONO, NOP10, NOP16, NOP2, NOP53, NOP56, NOP58, NPM1, NPM3, NSA2, NSUN2, NT5C3A, NT5E, NUCLEOLIN, NUFIP2, NUMA1, NUP153, NUP155, NUP160, NUP188, NUP205, NUP214, NUP42, NUP62, NUP88, NUP93, NUP98, NUSAP1, NVL, OBI1, OGDH, OXA1L, P4HA1, P4HB, PA2G4, PABPC4, PACSIN3, PAF1, PAK1IP1, PARP1, PARP2, PC, PCBP1, PCBP2, PCCA, PCCB, PCMT1, PCMTD1, PDCD11, PDCD4, PELP1, PES1, PFKL, PFKM, PFKP, PGAM5, PGK1, PGRMC1, PHB1, PHB2, PHGDH, PIGO, PIK3C2A, PKM, PKP2, PKP3, PLEC, PLEKHG3, PLIN4, PLRG1, PLS3, PNN, PNO1, POLDIP3, POLR2A, POLR2B, POLR2C, POLR2E, POLRMT, PON2, POP1, POP7, PPHLN1, PPIA, PPIB, PPIH, PPP1CB, PPP1R10, PPP1R12A, PPP1R13L, PPP1R9B, PRDX1, PRDX6, PRKDC, PRKRA, PRMT1, PRMT5, PROCR, PRP4K, PRPF19, PRPF3, PRPF31, PRPF39, PRPF4, PRPF6, PRPF8, PRRC2A, PRRC2B, PRRC2C, PRSS21, PRSS56, PSMA5, PSMB1, PSMC3, PSMC5, PSMD11, PTBP1, PTDSS1, PUF60, PUM1, PUM2, PUM3, PWP1, PYCR1, QPCTL, QSER1, RAB1B, RAB7A, RABL3, RACK1, RAE1, RAF1, RAI14, RALY, RAN, RANBP2, RARS1, RAVER1, RBBP7, RBM10, RBM12B, RBM14, RBM19, RBM28, RBM34, RBM39, RBM42, RBM8A, RBMS1, RBMS2, RBMX, RBMXL1, RCN1, RCN2, RER1, RFC1, RFC2, RFC3, RFC4, RFC5, RHOF, RIOK1, RIOX1, RNPS1, RP2, RPF2, RPL10A, RPL11, RPL12, RPL13, RPL14, RPL15, RPL18, RPL18A, RPL19, RPL21, RPL22, RPL23, RPL23A, RPL24, RPL26, RPL26L1, RPL27, RPL27A, RPL28, RPL29, RPL3, RPL30, RPL31, RPL32, RPL34, RPL35, RPL35A, RPL36, RPL37, RPL37A, RPL38, RPL3L, RPL4, RPL5, RPL6, RPL7, RPL7A, RPL7L1, RPL8, RPL9, RPLP1, RPLP2, RPN1, RPN2, RPP30, RPRD2, RPS11, RPS12, RPS13, RPS14, RPS15, RPS15A, RPS16, RPS17, RPS18, RPS19, RPS2, RPS20, RPS21, RPS23, RPS24, RPS25, RPS27, RPS27A, RPS27L, RPS28, RPS29, RPS3, RPS3A, RPS4X, RPS5, RPS6, RPS7, RPS8, RPS9, RPSA, RRBP1, RRP12, RRP15, RRP1B, RRP7A, RRP8, RRS1, RSBN1L, RSL1D1, RSL24D1, RTCB, RTRAF, RUVBL1, RUVBL2, S100A10, S100A6, S100A9, SACK1B, SAFB, SAFB2, SAMM50, SAP18, SAR1A, SCAF1, SCAF11, SCAMP2, SCAMP3, SDAD1, SDF4, SEC13, SEC16A, SEC22B, SEC61A1, SEC61B, SEC61G, SERBP1, SERPINB12, SERPINB6, SERPINH1, SF3A3, SF3B1, SF3B2, SF3B3, SF3B4, SFPQ, SFXN3, SIK3, SKIC2, SKIC3, SKIC8, SKP1, SLC16A1, SLC16A3, SLC1A3, SLC1A5, SLC25A1, SLC25A11, SLC25A12, SLC25A13, SLC25A17, SLC25A19, SLC25A22, SLC25A3, SLC25A4, SLC25A5, SLC25A6, SLC2A1, SLC30A7, SLC35B2, SLC35E1, SLC35F6, SLC38A5, SLC39A10, SLC39A7, SLC3A2, SLC43A3, SLC7A1, SLC7A5, SLTM, SLX9, SMARCA5, SMU1, SNCG, SND1, SNRNP200, SNRNP70, SNRPA, SNRPA1, SNRPB2, SNRPC, SNRPD1, SNRPD2, SNRPD3, SNRPE, SNRPF, SNU13, SOAT1, SON, SPATS2, SPATS2L, SPECC1, SPNS1, SPOUT1, SPTAN1, SPTBN1, SPTBN2, SPTY2D1, SQOR, SQSTM1, SRP14, SRP19, SRP54, SRP68, SRP72, SRPK1, SRRM1, SRRM2, SRSF1, SRSF11, SRSF2, SRSF3, SRSF5, SRSF6, SRSF7, SRSF9, SSB, SSR1, SSR3, SSR4, SSRP1, STAU1, STAU2, STIP1, STOM, STOML2, STON2, STT3A, SUB1, SUGP2, SUPT16H, SUPT6H, SURF4, SURF6, SUZ12, SVIL, SYNCRIP, TAF15, TAP1, TAP2, TBL2, TCF12, TCF20, TCOF1, TCP1, TECR, TEX10, TFB2M, TFG, TFRC, TGFBR1, THOC2, THOC6, THRAP3, TIMM17A, TIMM44, TIMM50, TIMP1, TM9SF1, TM9SF2, TM9SF3, TMA16, TMCO1, TMED10, TMED9, TMEM165, TMEM263, TMEM33, TMEM41B, TMEM43, TMEM70, TMEM87A, TMOD1, TMOD3, TMPO, TNRC6A, TNRC6B, TOE1, TOMM22, TOP1, TOP2A, TOP2B, TOX4, TPM1, TPM4, TRA2A, TRA2B, TRAM1, TRIM26, TRIM27, TRIM28, TRIM29, TRIP13, TRMT10C, TRMT1L, TSLIG3A, TSPO, TSR1, TTC27, TUBA1B, TUBA1C, TUBA4A, TUBB, TUBB2B, TUBB3, TUBB4A, TUBB4B, TUBB6, TUBB8, TUBGCP2, TUFM, TWF1, TXN, U2AF1, U2AF2, UACA, UBAP2, UBAP2L, UBE2G2, UBR4, UBR5, UBTF, UPF1, UQCRH, USP10, UTP23, VAPA, VAPB, VCP, VDAC1, VDAC2, VDAC3, VIM, VKORC1, WDR1, WDR12, WDR18, WDR3, WDR36, WDR77, WDR82, WLS, XPO1, XPOT, XRCC5, XRN2, YBX1, YBX3, YES1, YIPF3, YIPF5, YLPM1, YTHDC1, YTHDC2, YTHDF2, YWHAB, YWHAE, YWHAG, YWHAQ, YWHAZ, ZC3H4, ZC3HAV1, ZFR, ZNF148, ZNF281, ZNF326, ZNF622, ZNF638, ZYX

Column: abc8590_Table_S7.xlsx-ATP5J2-Unnamed_1
Caption: Table S7
Genes (977): AATF, ABCD3, ABCF1, ABCF2, ABCG2, ACACA, ACIN1, ACTB, ACTG1, ACTL6A, ACTN4, ACTR2, ACTR3, ADAR, ADARB2, AGO2, AHCTF1, AHNAK, AIFM1, AIMP2, AKAP17A, AKAP8, AKAP8L, ALYREF, ANKHD1, ANKRD17, AP2A1, AP2B1, AP2M1, AP2S1, APOBEC3C, ARL1, ARPC1B, ARPC2, ARPC3, ARPC5L, ASCC1, ASCC2, ASCC3, ASPH, ATP1A1, ATP2A2, ATP5F1A, ATP5F1B, ATP5F1C, ATP6AP1, ATP6V0A1, ATP6V0D1, ATXN2, ATXN2L, AUP1, B4GALT1, BAG1, BAG2, BAG3, BANF1, BASP1, BAZ1B, BAZ2A, BBX, BCAS2, BCCIP, BCLAF1, BIRC2, BIRC6, BMP2K, BMS1, BOP1, BRIX1, BSG, BST2, BTF3, BTF3L4, BYSL, BZW1, C11orf98, C12orf43, C19orf47, C1QBP, C1orf35, C4BPA, CALU, CANX, CAPRIN1, CAPZA1, CAPZA2, CAPZB, CAV1, CAV2, CAVIN1, CAVIN3, CBX3, CBX5, CBX8, CCDC124, CCDC127, CCDC137, CCDC18, CCDC47, CCDC59, CCDC86, CCNT1, CCT2, CCT3, CCT4, CCT5, CCT6A, CCT8, CD109, CD44, CD55, CD58, CD59, CDC5L, CDC73, CDK9, CDKN2A, CEBPZ, CENPV, CEPT1, CERS2, CFL1, CGAS, CHCHD3, CHCHD6, CHD1, CHD2, CHD3, CHLSN, CHTOP, CISD1, CKAP4, CLINT1, CLPTM1L, CLTA, CLTB, CLTC, CMAS, COIL, COPA, COPB1, COPE, CORO1C, COX15, COX20, COX4I1, COX5A, COX6B1, COX7A2, COXFA4, CPM, CPS1, CPT1A, CRKL, CSE1L, CSTB, CTAG2, CTCF, CTSA, CTSB, CTTN, CYB5R3, CYC1, DAB2, DBN1, DDB1, DDOST, DDX1, DDX17, DDX18, DDX20, DDX21, DDX23, DDX24, DDX27, DDX28, DDX31, DDX5, DDX50, DDX54, DDX55, DDX56, DDX6, DHCR24, DHCR7, DHX15, DHX29, DHX30, DHX33, DHX36, DHX57, DHX9, DIMT1, DKC1, DLST, DNAJA1, DNAJA2, DNAJA3, DNAJB6, DNAJC10, DNAJC21, DNAJC9, DNASE1L1, DPM1, DRG1, DROSHA, DSG1, DSG2, DSP, DUSP12, EBNA1BP2, EBP, EDF1, EED, EEF1G, EEF2, EFTUD2, EIF2B1, EIF2S1, EIF3A, EIF3B, EIF3D, EIF3E, EIF3F, EIF3G, EIF3H, EIF3I, EIF3K, EIF3L, EIF3M, EIF4A1, EIF4A3, EIF4E, EIF4E2, EIF4G1, EIF4G2, EIF6, ELAVL1, ELOC, ELOVL1, ELOVL5, EMD, ENDOD1, ENO1, EPPK1, EPRS1, ERGIC1, ERH, ERLIN1, ERLIN2, ESYT2, EWSR1, EXTL2, FAM120A, FAR1, FARSA, FASN, FAU, FBL, FBXL6, FBXO11, FCF1, FHL2, FLII, FLNA, FLNB, FLOT1, FLOT2, FMR1, FNDC3A, FOCAD, FOLR1, FTSJ3, FUS, FXR1, FXR2, FYN, G3BP1, G3BP2, GALNT2, GAN, GAPDH, GAR1, GART, GCN1, GEMIN4, GIGYF2, GLB1, GLE1, GLYR1, GNAI1, GNAI2, GNAI3, GNAS, GNB1, GNB2, GNB4, GNG12, GNL2, GNL3, GNL3L, GPATCH4, GPRC5A, GRWD1, GTF3A, GTF3C1, GTF3C2, GTPBP4, H1-0, H1-10, H1-2, H1-5, H2AC21, H3-7, H3C1, H3C15, H4C1, HACD3, HDAC2, HDLBP, HEATR1, HEATR3, HELZ, HERC5, HLA-C, HLTF, HNRNPA0, HNRNPA2B1, HNRNPA3, HNRNPAB, HNRNPC, HNRNPD, HNRNPDL, HNRNPF, HNRNPH1, HNRNPH2, HNRNPH3, HNRNPK, HNRNPL, HNRNPM, HNRNPR, HNRNPU, HNRNPUL1, HP1BP3, HS2ST1, HSD17B10, HSP90AA1, HSP90AB1, HSP90B1, HSPA5, HSPA8, HSPA9, HSPB1, HSPD1, IARS1, IBTK, IFRD1, IFRD2, IGF2BP1, IGF2BP3, IGHMBP2, ILF2, ILF3, IMMT, IMP3, IMP4, IMPDH2, INF2, IPO5, ISG20L2, ITPR1, ITPR3, ITPRID2, IWS1, JUP, KAT7, KGD4, KHDRBS1, KIDINS220, KNOP1, KPNA2, KPNA3, KPNB1, KPRP, KRI1, KRR1, KRT18, KRT2, LACTB, LAMTOR1, LAMTOR3, LAMTOR5, LARP1, LARP4, LARP4B, LARP7, LARS1, LAS1L, LDHB, LEO1, LGALS1, LIMA1, LIMCH1, LLPH, LMAN1, LMNA, LMNB1, LMO7, LRRC59, LRRFIP1, LRRFIP2, LSG1, LSM12, LSM14A, LTV1, LUC7L, LUC7L2, LUZP1, LY6K, LYAR, LYN, MACROH2A1, MAD2L1, MAD2L1BP, MAGEA1, MAGOHB, MAGT1, MAP3K20, MAP3K3, MAP7, MAP7D1, MATR3, MBOAT7, MCCC1, MEPCE, MGST3, MICAL3, MIF, MISP, MKI67, MLF2, MON2, MOV10, MPHOSPH10, MPRIP, MRPL11, MRPL47, MRPS22, MRPS25, MRPS34, MRTO4, MSN, MT-CO2, MTDH, MTREX, MTX2, MYADM, MYBBP1A, MYH10, MYH14, MYH9, MYL12B, MYL6, MYL6B, MYO18A, MYO19, MYO1B, MYO1C, MYO1E, MYO5A, MYO5B, MYO5C, MYO6, NAA40, NACA, NAP1L1, NAP1L4, NAT10, NCBP1, NCBP2, NCBP2AS2, NCBP3, NCLN, NCOA5, NDUFA9, NEGR1, NEMF, NEXN, NHP2, NIFK, NIP7, NKRF, NLE1, NMD3, NMNAT1, NOB1, NOC2L, NOC3L, NOL10, NOL12, NOL6, NOL7, NOL9, NOLC1, NONO, NOP10, NOP16, NOP2, NOP53, NOP56, NOP58, NPM1, NPM3, NSA2, NSD2, NSUN2, NT5E, NUCLEOLIN, NUFIP2, NUMA1, NUP153, NUP155, NUP188, NUP214, NUP42, NUP62, NUP88, NUP93, NUP98, NUSAP1, NVL, OGDH, OXA1L, P4HA1, P4HB, PA2G4, PABPC1, PABPC4, PACSIN3, PAF1, PAK1IP1, PARP1, PARP2, PC, PCBP1, PCBP2, PCMT1, PDCD11, PDCD4, PEG10, PELP1, PES1, PFKL, PFKM, PFKP, PGAM5, PGRMC1, PHB1, PHB2, PHF14, PHGDH, PIK3C2A, PKM, PKP2, PKP3, PLEC, PLIN4, PLRG1, PLS3, PNN, PNO1, POLDIP3, POLR2A, POLR2B, POLR2C, POLR2E, POLR2H, POLRMT, PON2, POP1, PPHLN1, PPIA, PPIB, PPIH, PPP1CB, PPP1R10, PPP1R12A, PPP1R13L, PPP1R9B, PRDX1, PRKDC, PRKRA, PRMT5, PRP4K, PRPF19, PRPF3, PRPF31, PRPF4, PRPF6, PRPF8, PRRC2A, PRRC2C, PRSS21, PRSS56, PSMA5, PSMC3, PTBP1, PTBP3, PTDSS1, PUF60, PUM1, PUM2, PUM3, PWP1, PWP2, QPCTL, QSER1, RAB1A, RABL3, RACK1, RAE1, RAI14, RAN, RBBP4, RBBP7, RBM10, RBM12B, RBM14, RBM19, RBM28, RBM34, RBM39, RBM42, RBM8A, RBMS2, RBMX, RBMXL1, RCN1, RCN2, REXO4, RFC1, RFC2, RFC3, RFC4, RFC5, RHOF, RIOK1, RIOK2, RIOX1, RMDN3, RNPS1, RPF2, RPL10, RPL10A, RPL11, RPL12, RPL13, RPL14, RPL15, RPL18, RPL18A, RPL19, RPL21, RPL22, RPL22L1, RPL23, RPL23A, RPL24, RPL26, RPL26L1, RPL27, RPL27A, RPL28, RPL29, RPL3, RPL30, RPL31, RPL32, RPL34, RPL35, RPL35A, RPL36, RPL36AL, RPL37, RPL37A, RPL38, RPL4, RPL5, RPL6, RPL7, RPL7A, RPL7L1, RPL8, RPL9, RPLP1, RPLP2, RPN1, RPN2, RPP25L, RPP30, RPP40, RPRD2, RPS11, RPS12, RPS13, RPS14, RPS15, RPS15A, RPS16, RPS17, RPS18, RPS19, RPS2, RPS20, RPS21, RPS23, RPS24, RPS25, RPS27, RPS27A, RPS27L, RPS28, RPS29, RPS3, RPS3A, RPS4X, RPS5, RPS6, RPS7, RPS8, RPS9, RPSA, RRBP1, RRP12, RRP15, RRP1B, RRP7A, RRP8, RRS1, RSBN1, RSL1D1, RSL24D1, RTCB, RTRAF, RUVBL1, RUVBL2, S100A10, S100A8, S100A9, SAFB, SAFB2, SAMM50, SAP18, SAP30BP, SCAF1, SCAF11, SCAMP3, SCD, SDAD1, SDCBP, SDF4, SEC13, SEC16A, SEC22B, SEC61A1, SEC61B, SEC61G, SERBP1, SF3A1, SF3A3, SF3B1, SF3B2, SF3B3, SFPQ, SFXN3, SKIC2, SKIC3, SKIC8, SKP1, SLC16A1, SLC16A3, SLC1A5, SLC25A1, SLC25A10, SLC25A11, SLC25A12, SLC25A13, SLC25A17, SLC25A19, SLC25A22, SLC25A3, SLC25A4, SLC25A5, SLC25A6, SLC35B2, SLC35E1, SLC39A7, SLC3A2, SLC43A3, SLC7A5, SLTM, SLX9, SMARCA5, SNCG, SND1, SNRNP200, SNRNP40, SNRNP70, SNRPA, SNRPA1, SNRPD1, SNRPD2, SNRPD3, SNRPE, SNRPF, SNU13, SOAT1, SON, SPATS2, SPATS2L, SPECC1, SPOUT1, SPTAN1, SPTBN1, SPTBN2, SPTY2D1, SQSTM1, SRP14, SRP19, SRP54, SRP68, SRP72, SRPK1, SRPK2, SRRM1, SRRM2, SRSF1, SRSF10, SRSF3, SRSF5, SRSF6, SRSF7, SRSF9, SSB, SSR1, SSR3, SSR4, SSRP1, STAU1, STAU2, STOM, STOML2, STT3A, SUPT16H, SUPT6H, SURF4, SURF6, SUZ12, SVIL, SYNCRIP, TAF15, TBL2, TBL3, TCOF1, TCP1, TECR, TEX10, TFAM, TFB1M, TFB2M, TFRC, THAP11, THOC2, THOC3, THOC6, THRAP3, TIMM50, TM9SF2, TM9SF3, TMA16, TMCO1, TMED10, TMEM165, TMEM33, TMEM43, TMEM70, TMEM87A, TMOD1, TMOD3, TMPO, TNRC6A, TNRC6B, TOE1, TOP1, TOP2A, TOP2B, TOX4, TPM1, TPM4, TRA2A, TRA2B, TRAF2, TRAM1, TRIM26, TRIM27, TRIM28, TRIM29, TRIP13, TRIP4, TRMT10C, TRMT1L, TSLIG3A, TSPO, TSR1, TUBA1B, TUBA1C, TUBA4A, TUBB, TUBB3, TUBB4A, TUBB4B, TUBB6, TUBB8, TWF1, TXN, U2AF1, U2AF2, UACA, UBAP2L, UBE2G2, UBTF, UPF1, USP10, USP36, UTP18, UTP23, UTP3, VAPA, VAPB, VDAC1, VDAC2, VDAC3, VIM, WBP11, WDR12, WDR18, WDR3, WDR36, WDR77, WDR82, WLS, XIAP, XPO1, XPOT, XRCC5, XRN2, YBX1, YBX3, YES1, YIPF5, YTHDC1, YTHDC2, YTHDF2, YWHAB, YWHAE, YWHAG, YWHAZ, ZC3H4, ZC3HAV1, ZCCHC17, ZCCHC3, ZFR, ZNF326, ZNF593, ZNF622, ZNF638, ZNF668
